Paper: PMC10546663 (part 4 of 8)
Gene lists read by software from the paper's tables and supplementary files (Rummagene). Names were converted to human gene symbols, whatever the organism studied; row order is not kept.

Column: 13058_2023_1705_MOESM7_ESM.xlsx-Table_S6-4-Unnamed_5
Genes (2276): GFPT1 SOCS4 KLHL9 SPEN RPRD1A ZNF415 ZNF557 ZNF8 FARP2 KCNH7 MGAT4A CPEB4 TRIM13 TMEM168 SLC37A3 MED12 KMT2A MPHOSPH9 KRR1 NAA35 ZNF197 AFTPH ELMOD2 FRMD5 MAP3K2 FBXO38 TYW1 PDE8A MYO5A ZNF507 NEK4 FRYL ATG2B GPATCH2L ZNF397 CUL5 ZNF281 GNA13 KLHL15 ZXDC MRE11 ZNF641 SORT1 FYTTD1 ZNF528 CDHR3 RAD18 PRKCI BCL2 SVIL BBS1 PYROXD1 ZNF398 ZSCAN12 GSE1 MAT2A LMTK2 SHQ1 DLG2 VIRMA PDE5A ARL6 EBLN2 GSTCD MTMR12 CNNM2 INTS3 PAXBP1 PRORP SETD7 POLA1 GARRE1 SMG6 TRMT11 TSGA10 DIP2C UBXN4 GGNBP2 ABCD3 ZMYND8 OTUD3 ZNF594 RBFOX2 FAM13B CSNK2A3 CBFA2T2 LUC7L2 MED14 RTTN ZNF140 GBF1 ZNF670 ZNF416 INO80 WDFY3 ZNF611 ZKSCAN5 ZDHHC23 PHF20 ZNF543 RAB6D ZNF724 RIMOC1 ZNF552 HIPK3 ZNF765 RFX7 USP3 USF3 TASOR SWT1 NOD1 SSBP2 EXPH5 SLC6A6 WAC NEB ZNF609 SON TMEM67 SAMD12 STRBP PAK3 ZNF33A RPAP2 OPA1 HCFC2 USP47 ZNF180 TRA2B UBXN7 RAD1 EFCAB5 SLC26A8 PIGF HIVEP1 AHCYL1 NBPF26 XRN1 ZNF468 ZNF235 WDR48 ZNF800 GPR75-ASB3 TBC1D23 YTHDF2 C2CD3 LNX2 PCMTD2 RPS6KB1 ZSWIM6 RALGPS1 SYTL2 PIGA SYNRG HNRNPU CSNK1G1 FOXO4 RNF103 SNRNP200 MYO5C MCM8 PTPN4 SERINC5 CFAP43 ZNF320 STARD9 SLC33A1 KIF27 ZNF792 TSSK4 LPGAT1 ZNF148 KLHL20 SPIN3 SPATA31H1 TRUB1 ING3 DHX57 KIAA1549 PHACTR4 RALGAPB TMEM260 KLHL18 CGGBP1 POLR1A TMEM62 DCP1A CMTM4 GFM1 ZBED6 NEMF STAT3 TCAF1 PTPRA VPS8 AKAP9 ZBTB26 OPHN1 FBXO33 CTCF ATAD5 DDHD1 COPG2 PTCH1 POLR3E ZNF721 RABGAP1 CEP192 DENND4C RSKR IRGQ YY2 IDE AKAP11 NAA50 NSUN2 TPR GPATCH1 PTK2 SETD5 TCF20 EPB41L4A LATS1 SERTAD2 FASTKD3 ALG13 SMARCAD1 TMPPE ENAH MDN1 CLASP1 FAN1 CLCN3 ZNF860 IQCE MDM2 ABL2 ZNF260 ZNF550 PDS5A AKAP10 SMC5 CEP295 AGAP1 LONP2 LSG1 NAV3 ZNF506 RRH ATXN2 SASS6 ZNF778 RGP1 ENO4 B3GALNT1 HNRNPH1 RNPC3 ENOX2 ZNF41 C11orf42 CHD8 NMD3 DIP2A CDYL ADNP MDM4 AP1G1 PHAF1 TFDP2 SPATS2 PLCB1 TIMM23B DPY19L4 CCDC7 ZNF83 GNAQ ABHD17B CLDN12 REL TMEM267 SNX30 GABPB1 AMACR ACOX1 PRDM4 ITSN2 CAMK2D ZNF461 GOLGA1 RNF38 STK35 CCDC117 PUM2 ZNF749 WDR7 KCNC4 ZYG11A TOP2B ARHGAP21 PNISR CTTNBP2NL DDX59 TP53TG5 ZNF274 SLC15A2 ARMCX5 TTC3 VPS13D POFUT1 LPIN2 USP8 DOP1A GOLGA3 CDK14 USP32 MTUS1 NAV2 FRS2 TXNDC5 ZNF678 PPFIBP1 RABL3 TNFRSF11A TTC23L SH3RF1 MBD5 CARD8 UBA5 AQP11 NUFIP2 KANSL1L ATXN1 TRIP12 NAA25 ZZZ3 CSNK1A1 JMY ZNF501 NHSL2 WDR19 NHLRC2 ARFGEF3 ANKRD61 TULP4 TGFBR1 CHD6 ZSCAN25 HP1BP3 TMEM144 SENP2 ZNF143 NLK DOCK4 HBS1L ZBTB11 ZMYND11 INO80D TMEM131 ZNF134 ARID1B UBR4 EPS8 EXOC2 TMEM263 UBE2G1 WASHC4 KMT5B CFAP97 HACD3 ZNF326 CHD9 ORC2 ZNF343 BLTP3B INVS ZNF3 PSD3 FBXO48 SESN1 NODAL STAG1 ARHGAP18 ZNF664 SHROOM4 PI4KA SLC24A1 ATOSA ZNF221 FIGN ZNF10 GAB2 NSUN3 DCAF10 SIRT1 VAPB SLC15A4 DYRK2 TARS1 BTBD9 COX11 RUBCN SPTLC2 ZNF699 ARFGEF2 KDM5B S100PBP CFAP44 SRSF10 GOLGA4 MIS18BP1 GTF2I CTDSPL2 DGCR8 ZNF549 MCF2L FAM168B RMP64 TAFA2 RCOR3 EPC2 TTC33 ZBTB1 AGO2 PLEKHA8 PELI2 GOLPH3 EHBP1 NEDD4 HIP1 MLANA KATNIP TNPO1 ZNF160 ZNF680 ANKAR PLCB4 METTL24 NHS ARMH3 ATF2 BLTP2 UBE3B CAPRIN2 RAD9B NINL ZNF780A EPG5 PLA2G12A NBPF1 ELF2 ZNF280D MIDEAS ZNF583 DYNC2I1 ZNF71 SLC25A40 ZNF555 YWHAQ ZNF233 SUSD1 BTBD8 FANCM ZNF43 PARD3B CCP110 BCL2L11 NBN TRMT61B AGL MYO6 DNAJC16 VPS41 ZNF782 CDK17 ANKS1B KIAA0586 POGZ DYRK1A SLX4IP USP48 ZNF304 CCDC181 GTF2H1 DIDO1 SIRAL1 USP16 OSBP PMS1 RNF212B KIF13A EIF4ENIF1 NUP214 PTPRK CENPC SEL1L CRBN LARGE1 ZNF736 TMEM209 NFAT5 RDX WAPL ZNF850 SNRK DNAH7 TMEM248 UBE2D4 TUT4 NBPF19 SENP1 DEPDC5 MRTFB RAB11FIP4 SATB1 UTP20 SMC3 ZNF718 AFG1L SPRY3 C20orf96 KDM3A EFCAB14 GAN CEP78 ITPRID2 ZNF324B KLHL11 ZNF483 TAS2R3 UTP14C ZNF30 SEC14L1 YTHDF3 ZNF571 AMBRA1 NPEPPS DOCK7 CEBPZ ZNF544 B3GALNT2 ZNF619 ZSCAN21 ZNF569 PPP1R21 IQCB1 CABIN1 ATP11B BRD10 MYO1B UGGT2 ADAM10 USP12 GIT2 NUP205 ICE1 ZNF665 GUCY1A2 USP36 PPM1A USP28 TRIO SLFN12 MAGT1 ZBTB20 DNAJC27 ATMIN RNF19A FAR1 SEC24B NIN ZNF814 ATF7 KLHL2 ZNF790 ZNF728 KIF5B ZNF462 NCOA2 APMAP PCDHGA9 HPS5 VEZT FANCL ENTPD4 FAM133B TEX2 SCAI RIMS3 PHKA1 ZBTB8A ZNF23 KRABD5 ECT2L ATRN SRPK2 ATP9A GCN1 CNOT1 CSRNP3 WDR47 KCNJ2 NAPEPLD MBTPS2 MAP3K9 HUS1 CMIP DNAJC18 SPIRE1 NFRKB LRRC8B SLC26A5 ZNF354C FBXL4 RUFY2 GIGYF2 SEC24A LPP RANBP2 MATCAP2 KCNIP4 PRPF39 NANP ATF6 HERC4 HBP1 TMEM237 EMC1 JRK CDS2 MCM3AP ZNF17 MSL2 SLC60A2 RORA SPRING1 STXBP3 FIGNL1 B3GNT2 HSDL1 DOP1B RPGR DNMT3A KDM4A GRHL1 MFSD8 C21orf91 CEP57L1 CPD RBBP6 TCP11L2 CEP170 USP45 NOL4L SLC4A7 CARMIL1 ARK2N POLI VHL BTBD3 AUTS2 NF1 HNRNPR SP1 ZC3HAV1L HERC1 FAM76A EPB41L5 SHTN1 ZNF566 PPP1R15B MBTD1 CWF19L2 FIG4 FSIP2 ANKRD36 AFF1 ZBTB41 GK5 STXBP4 SPTY2D1 ZNF772 SCAF8 ZNF587 TET2 G2E3 NUBPL PRRC2B SLC25A16 ZNF518B DIABLO USP33 IQCK TRAM2 WDR5B TBC1D12 EMSY NNT PHACTR2 ZNF816 YES1 USP37 ZNF33B DESI2 ZNF701 ERAP1 GAB1 NUAK1 ZSCAN20 LMBR1 ZNF229 KIDINS220 EXOC4 MINDY2 GORAB CEP128 CNOT2 SESTD1 TSC22D2 PATJ RPRD2 PALS1 CRADD PIWIL4 RBM12 SKIC3 SMAD1 CCDC148 TASP1 NRF1 VPS13A OSBPL2 SHPRH SLC23A2 NRDE2 ASH1L TXNRD1 ZSCAN30 CHD1 UBE3C AK9 ITPR2 UVRAG TENT2 SLC67A2 GPRASP3 ZNF649 PCNX4 ZDHHC6 DLG1 APPL1 RBM28 ERC1 SPAG9 BDP1 NUDT4 PCDHGB5 SRGAP1 YIPF6 VWA8 STAM FAM221A PCDHGA6 FAXC BEND7 AP3M1 PDGFC ZNF737 SNRNP48 ZNF480 CMTM1 WRN ZBTB38 CHD3 EDIL3 TMEM39A RC3H1 EDRF1 MADD VEZF1 MCPH1 RO60 NT5C1B TEN1 YPEL1 SETX TOGARAM1 PGGT1B KLF8 MATR3 ZBTB6 BSDC1 SLC25A36 CGNL1 CARF ZKSCAN1 MARF1 TGOLN2 TEFM TTBK2 TRAPPC2 TPH1 ZNF776 MID1 ZNF227 TAOK1 PNRC2 BRWD1 ZNF285 KDM6A ZNF432 ZNF66 ZNF836 RAB3B ZMYM6 ZNF195 TAX1BP1 BIRC6 SPTBN1 SLC35B4 ZBTB34 LTN1 ANKRD50 PAQR3 KIAA1217 GPR107 CPLANE1 ZNF613 EML4 TEX9 ZBTB43 TIRAP UCP3 YEATS2 KMT2C STXBP5L ARMC8 TMED8 SECISBP2L FHIP2A MLLT10 MACROD2 USP24 IPO9 KATNAL1 ZNF28 GRAMD2B ORC5 ARHGAP26 ZNF155 CEP85 PCNT MYSM1 RBM39 ZNF727 IMPG1 KLHL24 TLCD4-RWDD3 MECOM LRRC58 EVI5 ZXDB PTBP2 ZNF565 ARID4A REST TRIP11 GARNL3 WDR64 KIAA0753 DOCK1 PGAP1 ANKIB1 OTUD7B GTPBP10 CCDC171 LRCH1 SHLD2 VPS13B SMAD5 FUT4 BCLAF3 THRAP3 VTI1A ABHD2 FBXW7 HINT3 ANAPC1 FAM120A RIC8B CHUK EXOC6B BTRC ZNF146 CRACD KDM5A KLHL42 ZBTB33 GGA2 CENPL NAA15 MIPOL1 GCFC2 CASP8AP2 RTL10 ZNF345 FBXO42 TIAL1 BPTF PGBD2 PICALM EDEM3 SMARCA5 CCSER1 SDK1 DENND1B SOS2 SRFBP1 ATF7IP TTC5 ZNF37A C2orf42 MED13 WDR37 DAAM1 ZNF770 CTPS2 SLK PPP1R9A ZBTB24 LRP6 CBL DYNC1LI2 SPG11 ARID2 UBR3 SZT2 DNMBP PHF14 ZBTB40 SPATA13 MCM9 C5orf22 RASSF8 ESF1 SACS PPP6R3 TMEM135 SYNJ1 MMP24 CCDC186 ZNF222 TCERG1 SNX4 ENTPD1 ZNF182 WDR70 ZNF615 THAP12 SLC71A1 STRADA RALGAPA2 ANKRD28 PPP1R12A GULP1 DMTF1 SKIL RP2 RBMX TBCK FPGT RNF43 KBTBD4 ST8SIA6 RBAK ARHGAP35 TGFBRAP1 NCBP3 ZNF84 ZNF337 MAPK8 ZNF621 MMS22L LDLRAD4 LCA5 TM9SF3 TP53BP1 NPAT EXOC7 LCLAT1 USP15 PHLPP2 RSBN1L APPBP2 RAPH1 SRGAP3 SYNE2 DMXL1 NEK5 PAN3 ATP11A ARHGAP32 MICAL3 DNAJC21 POLR3B DNAH5 MGAM2 EFR3B C5orf34 SLC25A13 TMEM245 ZNF793 ARIH1 SCYL3 AGBL3 RLIM ZNF484 ZNF138 PIK3C2B ZNF546 TNRC6B EP300 FBH1 ITGA1 ZNF81 ZNF106 CDKL2 TOPBP1 REV1 REPS2 ZNF585B ZNF587B DZIP3 SFT2D2 ATAD2B DUSP16 SMAD4 SAMD15 SUB1 CCDC62 GABPA FAM222B ASAP2 MSI2 ARL5B POTEJ IRAK1BP1 USP9X SUDS3 GLCE MIGA1 SOCS5 PIKFYVE HELB RYK ZNF333 BTBD10 VPS45 MAP3K1 EML5 WDR35 KIAA1958 ATP6V0A2 KIF2A PPP2R5E FNIP2 FAM168A NUP155 DCAF16 MTOR SOS1 HMBOX1 SECISBP2 PCDHGC4 H4C16 PRP4K MIER1 KMT2E IFT88 SLC30A7 PTER TBC1D9 TAF1 BMPR1A TMCC1 GCNT2 TLK2 HELZ KIF3B PANK2 BMP2K SART3 U2SURP SLC35B3 RPS6KC1 PHF8 SEMA5A INTS6 PCM1 LNPK ZNF605 USP34 OR52W1 AP2B1 RBBP4 LDHAL6A ZNF417 YLPM1 LRRC37A3 POM121 RASA1 L2HGDH AMN1 CDON NT5DC3 KLHL27 RAB30 ARHGEF10 HOOK3 FBXO21 THAP5 WDR45B TM4SF18 HECTD4 ZNF202 RREB1 FAM135A MEGF9 KDM3B ARHGEF38 ZNF234 SH3PXD2A ZNF430 HACE1 KIF16B OTULIN CLTC CDC14A EYS ZNF12 ADARB2 RAB18 FAM234B NBPF11 C12orf76 DHX32 KMT2D KPNA6 NAA30 ERCC6L2 VRK3 CCNT1 ZBTB37 MAK LIMD1 BBOF1 MTF1 TNRC6A CEP290 ZNF614 KLF12 GOSR1 PLEKHA5 DRC2 ROCK2 LIPI ARHGAP5 ATG14 RPS6KA5 ERVK3-1 KIAA0232 CNTRL CEP162 KIF20B ZNF606 ANKRD42 TRIM2 ZFR MAVS ANKRD36B ZFP28 TAF1B NALCN ZNF98 WASL CNTF FAM204A TSLIG2 TMF1 FBXO3 TEAD1 KRABD2 ZNF530 TMTC3 SOX13 ALG11 EEIG2 SMARCC2 IREB2 CCNT2 SAXO1 UBA6 USP54 DHX9 ZNF141 CAPS2 ENC1 TRDMT1 TANC1 SIPA1L1 ACSM4 VRK2 ZNF577 TRIM37 LRTOMT LIG3 TIA1 LRRC37B OGT C10orf90 RASAL2 BCL9 ZNF527 UBE4B ZBTB21 APAF1 SENP5 ZNF26 USPL1 TMEM106B RBM33 SSH1 KPNA4 EEA1 THUMPD1 ARMC2 NAPB ZNF568 ZNF324 RNF180 CSGALNACT2 ANKEF1 RELCH PGM2L1 CEPT1 ZNF189 NCBP1 DSTYK BCKDHB DDX21 ZNF292 ZNF431 GPR179 NBPF9 RAB11FIP2 DENND4A ZNF600 DUSP18 AQR REV3L NRIP1 ANKRD13A CCNJ SUPT6H SNX19 SKP2 VPS54 AGO4 PCNX1 PROX1 MBNL2 TAB3 CHIC1 CDKL5 SLF1 NFX1 EIF4H STAM2 TMEM116 ZNF107 BRAP LARS1 TMEM131L ZDHHC3 VPS50 PHF6 CCDC91 LRIG2 PEX1 CASTOR2 ZNF654 ANKRD13C EHF CLIP1 ZNF211 ARB2A RBM25 DROSHA ZNF808 ERCC6 NCOA1 ZDHHC17 FBXW11 FBXO11 ALS2 EPS15 FEM1B THAP9 GALNT11 HUWE1 AREL1 DST PCF11 LMLN RPRD1B PRTG SLMAP ANO1 CAPRIN1 ARID1A BSN NBPF3 MTMR4 TYW5 SPDYE1 CEP85L ZNF473 KIAA0825 POLK ZNF510 ENPP1 KANSL1 MTMR8 POU2F1 IQCJ TBC1D32 NFXL1 THOC2 RNF169 CDC50A FBXL2 ITGB1 HTR1F FNBP1L TTI1 FAM20B ZNF805 R3HCC1L ZNF419 NEK1 SLC9A7 QKI TOM1L1 FRK WWC3 NPC1 SLC35A3 EXOC6 ZFHX3 TTLL7 RASEF CREB1 ZRANB1 FRRS1 ZBTB39 NT5C2 HAPSTR1 ZNF740 LCOR YME1L1 XPO7 DOCK9 TBC1D14 MTF2 FNIP1 APPL2 EIF4EBP2 DPY19L3 SLC39A9 SLC41A2 SPTLC1 IPO11 TNKS ZNF491 ZNF589 ZRANB2 B3GAT2 ARHGAP12 USP31 ADH6 NCKAP1 EHMT1 GPBP1L1 ACACA TTLL5 PIK3C3 DYNC2H1 ZNF704 AGO1 PDS5B STRIP1 FKBP14 PAXIP1 ZNF841 INTS4 ENTPD7 ZNF451 ABCC5 MTMR6 RPAP3 ZNF829 OR1L8 FASTKD5 PDIK1L CEP83 MAP4K3 CELF1 UTRN RCBTB1 GUCY2C HOOK1 ARHGEF7 RBSN ZNF567 ZNF207 FUBP1 STRN SMG1 TBCEL EPM2AIP1 ZNF891 GMEB1 GLRB SPATA6 TSSK3 EIF3A EFCAB7 SLC2A13 FER GON4L ZNF124 RCHY1 ZYG11B SSH2 SMCHD1 DHX33 RAB3GAP2 TENT4B PKN2 PRKCE MAPKAPK5 FAM217B BACH1 ZNF445 NCKAP5 ZNF667 SYCP3 MKLN1 RPS6KA3 ZNF766 CERS6 ZNF559-ZNF177 EIF2AK4 TRIM24 C2CD5 LRPPRC CDKL3 RTL6 ZNF169 CSNK2A1 DDX46 ADD3 ZNF669 TRPM7 ANKRD17 CLASP2 FAM149B1 CAMSAP2 BMPR2 KALRN QSER1 SMCR8 NCOA3 ATM ZFYVE16 ZFC3H1 PBRM1 CBLB AEBP2 BCLAF1 NUP58 NBEAL1 RIN2 CDC14B DDX3X HLCS GPCPD1 ENPP5 DYNC2LI1 ACVR2A TDG RBM41 ACTR3C NOL8 FGF14 HPS3 OGA POMK MYLK4 JAK1 TRMT13 ZXDA PAPOLG DHX36 RELL1 CTNNA3 CEP44 RSF1 ZNF551 YTHDC1 PGM3 CDK13 IPO8 HEATR5B KAT6B HS2ST1 TOMM70 ARHGAP8 TET3 ZFP14 DNAJC24 PURA RANBP3L THADA ZNF548 CCDC30 NRIP3 ZNF573 SCAPER SCYL2 RERE ZNF350 TRPV5 B3GLCT ARSG PARG NFATC3 ASXL2 CCSER2 MYH10 DDX17 PBX1 NKTR RYBP ANKRD36C CEP350 NAALADL2 SHOC2 TDRP OXR1 XPO1 PTP4A2 NMNAT1 PLCZ1 ZNF620 INPP5B ETFBKMT LRP2 CAPN9 ZNF470 ZNF630 KPNA1 ADNP2 SCMH1 PDZD8 SEC16A UBN2 PRR14L PALM2AKAP2 CFAP70 ZNF525 PLEKHB2 SENP7 KANSL3 SIKE1 TNKS2 USP30 PCDHGC5 ZNF382 CPSF6 PLEKHA7 ARHGEF12 FOXK1 BBX TTC17 DPP8 ACVR2B TCF12 CD160 TRAPPC10 EFCAB6 UBR1 CRYBG3 ZNF773 SMURF2 RAPGEF2 ACMSD MORC3 ARFGEF1 SLC30A6 MYB ZNF638 NOXRED1 ORC4 FGD4 HDX ICE2 PPM1B UGGT1 OSBPL8 FBXW8 SOCS7 KLHDC10 N4BP2 PRR5-ARHGAP8 CEP68 CFAP210 PDXDC1 ARHGEF26 ATPSCKMT ZCCHC8 FHOD3 INTS2 EP400 ATXN7 HIPK2 CAPN7 PURB POLR3A PAIP2 KLHL8 CDC27 ZNF608 SLC38A1 GFM2 OXSR1 VWA2 ZNF595 ZFP30 WDFY2 HEMK2 TSC1 CATSPERT ACAP2 SPIN1 SPAST STRADB FOXO3 SACM1L RLF GTF3C3 ELP1 BICD1 NOL9 ZNF154 BMI1 ASTE1 XIAP DNM3 SCAF11 NADK2 SUN1 SIPA1L3 CCDC93 C5orf24 ZNF248 SEC24C STRN3 RBM48 ATP9B DDX31 SUFU RSPH4A WDR36 XRN2 SREK1 ZNF780B PARP11 SLC30A4 TLK1 ZNF175 MOSPD2 TAOK3 NUP98 SYDE2 MYEF2 MYO9A PLCL1 L3MBTL3 KLF11 AMOTL1 FNBP4 PPP2R3A FUBP3 PARD6B SPICE1 CRNKL1 USP42 CCAR1 DENND5A CAND1 UBR5 PRRC1 NAA16 BAZ2B RBM12B ZNF845 CCDC125 MRPS30 UBE4A VWDE GSK3B PIK3R4 ZFAND4 CEP135 DHDDS HIVEP2 CFAP57 NR2C1 GYPB CCNG2 GTF2A1 ZNF644 URB1 PRKD3 DCAF7 PCNP PIGG ARHGEF28 SHANK2 SLC35E2B KIF24 SARM1 PPARA ZNF875 MAP3K7 RICTOR LIFR ANKRD6 HMGXB3 EPC1 PMS2 TRAK2 RINT1 ATL2 NBAS EDEM1 PRDM15 DCDC1 KAT6A BRWD3 HMGXB4 DGKH PCNX2 ZNF329 ZNF684 AMOT RPGRIP1L TMEM161B DNAH1 DCAF5 ASXL1 GPR75 CCDC110 ANGEL2 UNK ZNF100 TMEM184C MLEC ZNF14 RTEL1 ANKRD46 DZANK1 PREPL KBTBD2 JARID2 UACA STAG2 PRPF40A MXI1 PGBD4 SF3B1 CHM ZNF471 VPS26C ZNF714 RIF1 VCPIP1 METTL15 ZNF268 BTAF1 CEP70 PHC1 ABCB7 JMJD1C MON2 DTWD2 ZFYVE9 TTC21B OCRL EIF4E ZNF677 MED23 DCAF1 ATP11C LYST MAGI3 CREBZF ADGRL2 RFX3 BRAF ZNF383 KIF1B PIAS2 ZNF585A HECTD1 SPEF2 NOS1AP DENND11 NR2C2 FRRS1L PLCH1 PCDHGB6 LUZP1 PHIP SCHIP1 MAGI1 SIX4 CSPP1 RUNDC1 MYCBP2 SLC44A1 TNRC6C UPF2 SHROOM3 NAB1 IFT70A AGXT2 ZFX PARP4 ASCC3 NRXN3 AGO3 ZFP69B FBXO34 IBTK VPS13C ZNF519 PTAR1 HECTD2 SS18L1 LMBRD2 CSNK1G3 ZFHX2 G3BP2 WDR11 AFF4 PRKAR2A PP2D1 DCAF17 ZNF25 NCAM2 NBPF12 MIOS PHC3 AFG2A DDX6 CEP97 ZC3H7A TUBE1 WDR88 KDM1B TXLNG N4BP2L2 ZSCAN22 PXYLP1 SLC19A2 SASH1 CCDC50 KLHDC2 CDC40 CASD1 ANKS1A RALGAPA1 TRRAP BLTP1 ZNF280C ZNF674 ZNF256 SLC38A2 SLTM PHF3 RC3H2 SLC4A10 NIPBL ARHGAP42 MACO1 TXNDC16 ANO6 SEC23IP USP46 ZNF418 IFT54 TRMT10A ZNF460 TAB2 CMTR2 APOOL RMND5A ETNK1 ZNF284 CYB5D1 ZNF45 VN1R1 ABCA1 TMEM182 ZNF407 LRATD2 ELOA KLHL28 WDPCP SELENOI ALMS1 RAB3GAP1 PIK3CB ZNF852 ATP2C1 SLC25A24 AAK1 LRRC40 BOD1L1 CDC42BPA MGA ZC3H6 ZSCAN32 KTN1 DCUN1D4 EYA3 CACNA1D CASK ZNF223 MTERF1 SIPA1L2 SLC5A3 CASZ1 SRSF11 INTU KANSL2 FNDC3A MAP9 USP6NL SACK1F ZMYM2 WDR33 ZNF253 CSRNP2 RCAN3 GAPVD1 SRRM1 RESF1 CACNB2 ZC3H4 PIK3C2A KRIT1 NUP153 ITCH ZNF347 ZNF662 LARP4 ZNF582 ZBTB5 BEND3 C3orf49 ZNF518A APC PPP4R3B CLOCK ATP7B ALG9 CNST PVRIG DCUN1D1 DHX40 MTMR3 PTPN3 ATG16L1 GATAD2B RIT1 SP4 PUM1 SIK3 ATXN7L1 PPIP5K2 ARL5A GPATCH11 UHMK1 ATR HPS4 STX17 RNF216 FEM1C NSD1 RSRC2 MAP4K5 ZNF652 CDK19 TMED2 GCC2 ZNF454 HCAR1 ZNF225 TPP2 MEGF10 ZBTB35 MFAP3 ZBTB3 STAT5B NCOA6 ENTPD5 NPAS3 EPB41 SYNJ2BP ZNF813 ZNF827 FSD1L ZBTB44 AHI1 MED13L HYCC2 ZNF302 QTRT2 GRM8 PIAS1 WSB1 GZF1 KIF3A ZNF24 STYK1 PKNOX1 ZNF112 TCEANC MYO10 COG5 SENP6 CDC42 ZNF449 HLTF FAM117B TBL1XR1 KLHL7 MAML3 LZIC ADAM17 IFT81 RAPGEF5 FAM227A OTUD4 ZFYVE26 SDAD1 PRRC2C MSTN ZMYM4 PACRGL RIC1 CLCC1 SAMD8 ZNF181 AMMECR1L ACVR1B PAIP1 CHD2 ERLIN1 ZNF547 ZNF618 THSD7A SEC31A POT1 IGF2R ZNF135 DICER1 ARID4B CLHC1 SNX27 TAF2 FMNL2 KIAA1328 RFFL AHCTF1 EML6 MTCL2 COG6 ESCO1 ZNF283 EIF2AK3 CUL4B TIGD4 RUFY3 SNX13 ZNF532 DDX42 PRKAA1 RMDN2 FGD6 NME9 ZNF493 TBC1D19 ASAP1 ZNF322 SP3 HYCC1 CNGB3 BCOR SRBD1 PPIL6 GLIPR1L1 EXOC5 ZNF761 COG3 PCDHGA12 CNOT4 ZNF264 PIGN SMYD4 CILK1 MACF1 LHX4 CYB5R5 NR1D2 ZCCHC2 GOLGB1 ZNF410 SETD2 SUGP2 ANKFY1 ABI2 CBLL1 LIN54 CASP2 PNPLA8 FBXW2 ZNF502 ZNF420 DNAAF9 ATP13A3 CACUL1 PHF12 RAD54L2 FRY ITGAV BBS9 HEATR5A EIF4G3 ARL17A PEAK1 TFCP2 SMLR1 NUP160 ASPDH XPO4 SLF2 ZNF616 VPS53 CUL3 HEATR1 ZC3H11A DGKI PPP4R2 MTR SGPL1 MAN1A2 ZNF92 KDM7A ZC3HAV1 CEP120 ZZEF1 ZNF774 ZNF230 ERBIN DNAJC13 ERI2 ANKRD26 DBT RBM5 ZMYM1 SNX29 ZSCAN29 ZC3H12B STOX2 CRCP TUT7 RASA2 SBF2 ZMYM3 KCTD7 APBB2 WWP1 KAT7 GPATCH8 HERC3 ABRAXAS1 POM121C TMEM167A PRDM10 IFT56 DIP2B BAZ1B RPTOR WNK3 UNC13B KIAA0319L FRMD4A JADE3 FLACC1 LRCH3 RNGTT SPATA46 GRIP1 PTCD3 DISC1 SMAP1 DUS4L MOSMO ANKRD12 FAM199X MICAL2 RANBP9 PCDHB12 SUZ12 CIPC ARID5B SLC35F5 NEU3 ZNF75D PLEKHM3 DCP2 ZNF429 PWWP2A MTRR CDK5RAP2 NOM1 SBNO1 INPP4A CCDC127 GNL3L DCLRE1A NOC3L ZNF708 PUS7L TRAPPC11 RNF111 ACAD11 PDCD11 CELA2B NPHP1 RBBP5 CC2D2A IKZF2 MID2 PCSK7 AVL9 AFDN ARNT ZNF236 ZNF586 CCDC158 TSTD2

Column: 13058_2023_1705_MOESM7_ESM.xlsx-Table_S6-4-Unnamed_15
Genes (25): ATP6V0C NDUFS8 HIGD2A COX8A RHOG MRPL41 ECI1 SERF2 CDK2AP2 MRPL28 TSR3 NME3 CSNK2B CIB1 NDUFB10 ZDHHC12 TWF2 TSPO TRAPPC1 PFN1 SH3BGRL3 MYL6 SDF2L1 PRDX5 MRPS34

Column: 13058_2023_1705_MOESM7_ESM.xlsx-Table_S6-4-Unnamed_19
Genes (366): PLEKHF1 ISLR SPHK1 CPXM1 ESAM BOC RAB7B ADGRL4 PLS3 TMEM204 RTL8C ANKRD65 CYRIA ACKR1 GPRC5B AIF1L MFNG EGFR CCDC178 PLEKHA4 EFEMP2 STAT5A NAALADL1 MAP7D1 ADAMTS1 GRID1 CIB2 CLEC1A SMIM3 MAP3K6 SPRY1 RNF145 ACOT9 SLC43A3 CLEC2B SPARCL1 ITPRIPL1 SH2D3C RASL12 FXYD6 CHST3 PCOLCE LDLRAD2 PPM1F TSPAN18 PLK3 PXDC1 SLC22A3 ACTA2 GPIHBP1 PDGFRL SLC17A7 MFGE8 FAM13C ANKS6 LSP1 FNDC4 CAVIN1 MSRB3 BMP2 MAP7D3 IL33 CCDC102A IGF1 LTBP4 TNFRSF8 IL15RA ANGPTL2 PRELP S1PR1 TNFRSF1B EMILIN1 IGFBP3 ARAP3 RPS27A DIPK2B TAGLN PDGFRA COPZ2 TUBB6 NES OLFML1 MRGPRF CLIC2 IFFO1 CCN1 NKAPL EPHA2 PLPP3 CORO2B CDC42EP1 SOD3 TRIP10 GIPC2 IL4R SCN4B PODN NRXN2 TAL1 CPNE2 MYCT1 MID1 SYNPO MRAS MET CHST2 PRKD1 KIFC3 SOBP FABP5 CCDC8 WSCD1 VWF FYN ARL4C SLC25A6 AKR1B1 CNRIP1 TSLP HOXA1 ACVRL1 HLX AVPR2 VEGFC GBP2 FLT3LG TMEM240 CD200 ETS2 DHRS3 RPS7 GIMAP1 CCM2L LHX6 SNCA SMIM10L2B SCARF1 ARHGEF15 LRIG3 SMIM10 C1QTNF1 FAM171A1 AVEN CDC42EP5 SOX17 MSN CDH5 SLC1A7 GIMAP7 TRIM29 RAB3IL1 OAF BMX KLK1 A2M PRDM8 EMP3 ROBO4 WDR86 TLE4 STARD8 RPS19 MATN2 PROS1 PPP1R15A SMTN EPAS1 TFEB CD34 RPS8 CADM3 PALMD PRRX2 EBF3 CX3CL1 CXCL12 HAPLN3 LMOD1 RGCC NNMT RPS20 SRPX CYB5R3 SYDE1 VIM CD40 PDE2A TGFB1I1 PTH1R TGFBR2 DNASE1L3 LAMB3 SIRPA YBX1 LZTS1 KIF26A LHFPL6 LY96 RPL35 RPS17 CAV2 NPR2 FMO2 TSPAN7 TWIST2 PHLDA3 SYN2 GIMAP8 PKP1 TINAGL1 RPL18A RPL37 NGFR PHYHIP RSU1 LTBP2 GLIPR2 FBLN2 MEOX1 MMRN2 FXYD1 LDB2 ITPRIP USHBP1 NACAD GPR153 FAM107A RPL5 RGMA MFAP4 LGALS3 GMFG TIE1 C8orf88 KANK2 LGALS1 CNN2 TAMALIN TCEAL7 ARHGEF4 HLA-E CFI ALDH1A2 FERMT2 BMP6 CAVIN2 ITM2C C1S POU2AF3 APCDD1 FAM162B PLTP JAM3 RPS16 EPHB6 EVC2 PECAM1 HSPA12B PDLIM4 LRRN4CL LDHB MEOX2 PDLIM7 LIX1L PLPP1 ADCYAP1R1 PRNP NOTCH4 GSN THSD1 ADGRA2 HAND2 IL34 JAM2 SHE RPL27A FOXC1 ANXA1 CLEC14A MYL9 PGAP4 NUDT11 C1R SLC12A4 MME CD99 CD81 CYYR1 ZYX SCPEP1 ID3 CAV1 CACHD1 NRN1 CCL14 ADAM33 ATOH8 FSCN1 HOXD9 CLMP S100A10 LMO2 TSPAN2 FAM20C AQP1 SERPINF1 DCN HABP4 DENND2A SPAAR TIMP2 RPL34 ENG HSD17B11 ADH1C FBLN5 FAM110D KIF17 RPL11 SOX7 MMP28 NCK2 SV2B GNAL PLA2G4A PRRG1 GALNT12 DEPP1 PRR5 REM1 CAVIN3 IGF2BP2 CD248 FSTL1 HOXA4 ITM2A YBX3 TRIOBP SPRY2 FEZ1 ART5 RARRES2 CDKN1C HOXA3 IL11RA EMCN EHD2 ERG HIC1 GAS1 GNG11 TMEM273 SERPING1 NDN NXN LBH UBE2E3 CLIP3 CLDN11 SYCE1L INMT VSTM4 GJC2 BRI3 FUOM RHOJ

Column: 13058_2023_1705_MOESM7_ESM.xlsx-Table_S6-4-Unnamed_22
Genes (28): RILP TNFSF12 VSIR CEBPB RRAS CYGB HSPB2 NMB FAM43A ECSCR COX4I2 RPLP2 VEGFB COX4I1 PPP1R14A LIMS2 RASIP1 CCDC107 ICAM2 ID1 RPL13 VAMP5 LGI4 TMEM88 FADS3 KANK3 SOX18 GYPC

Column: 13058_2023_1705_MOESM7_ESM.xlsx-Table_S6-4-Unnamed_24
Genes (18): CHCHD10 IFI27L2 FAU TCF15 CIAO2B EGFL7 GPX1 NRGN FKBP8 COXFA4L2 UBXN1 ATP5F1D MT-ND3 AGPAT2 ARL2 EFHD2 ZNF511 TRIR

Column: 13058_2023_1705_MOESM7_ESM.xlsx-Table_S6-4-Unnamed_29
Genes (320): COPZ1 DCAF11 ZC2HC1C EOLA1 SMIM7 SUOX CFAP99 BZW1 NBPF6 IFT46 CRACDL C5AR2 MORF4L2 SAXO2 TMC4 BCDIN3D FBXO16 TMEM59 RHNO1 TMEM181 IER3IP1 WSB2 PPIP5K1 BMPR1B CCDC170 RWDD2A RETREG1 TMPRSS6 JADE2 FMO5 DACH1 EVL GDPGP1 NIF3L1 ICA1 NUCB2 ELP2 DHX30 ZNF18 SLC25A38 BICDL1 MCUR1 ZSWIM1 NOMO2 NCSTN IQSEC2 ERMARD PATZ1 SPCS1 REEP1 SLC46A1 PCCB ZNF367 EGLN2 MAGED2 LRRC37A3 TMEM63B ELAPOR1 TBC1D24 ZNF547 ABITRAM DYNLRB2 ZBTB3 PTPN1 UQCC1 MANEAL PEX5L CMC1 MLPH ATPAF1 TCTA PDHB SPATA24 ERGIC1 AP5S1 C18orf32 CMTM6 OSCP1 MTX2 HEXIM2 CNNM3 ALG2 ZNF814 C3orf52 ARF4 FAM241A LEO1 KIF9 RMND1 GGA2 JAKMIP3 RBKS C5orf63 NDUFAF1 LRTOMT VPS29 HIGD1A THAP10 SCUBE2 CACNA2D2 NAT1 GOT2 ENPP4 EIF2AK1 DENND2D TFIP11 NPRL2 AGPAT3 OVOL1 TMX2 CSTPP1 COX20 BDH1 STIMATE ANOS1 LMX1B FAAH2 SYTL2 ACADSB DIS3L BSN EFR3B MANSC1 C16orf46 GLS2 PLCD4 ZNF687 ZG16B RUSF1 LRRC27 ZNF764 SYAP1 VANGL1 P4HTM TENT5C SERP1 ARF3 TMEM50B TMEM14A TMCO1 C20orf144 ZDHHC5 DCDC1 ASF1A NCEH1 HINT3 TLE3 P2RX4 TNFSF13 RERG CFAP53 DNAAF11 PGM3 TCEA3 CASKIN1 PSMD10 PGPEP1 TBL2 UBXN10 LCMT2 NIT2 MAPK13 C1orf56 CFAP57 TMEM254 OXSM RTN4RL1 GFRA1 CYP4V2 GLOD4 CPLX1 ADIPOR1 AGR3 GATA3 NBPF4 ASB8 ANXA7 SIPA1L3 TIMMDC1 CYB561D2 DGKE ARL3 PEX7 MOAP1 ALG1 PPP2R5A PIGH GLUL ATPAF2 NOMO3 CEP43 ANXA9 ZNF497 FAM222A ANAPC13 FSCN2 NOMO1 NIT1 ARNT2 MLEC EPHA10 SLC12A8 TXNDC11 SORD TMEM25 NECAB3 TMBIM6 REPS2 RNF123 FKBP4 PRPF3 MRPS30 TSG101 MAP7 COG7 DNAJA3 GALNT7 TNK1 RAB8A NNT MKRN2OS HACD4 FICD PKIB HSPA1L KCND3 NAPA DRC10 SLC22A15 TSPAN13 CA12 FBXO41 PHAF1 CMBL SEC61A2 IKBKB AP1M2 C1GALT1C1 MFSD6 TRAF5 PPM1E SEC22B ASB16 TTC19 PRRT3 SLC25A35 PTP4A2 DCP1B HEMK1 ZSCAN2 FAM162A ABAT APEH LMAN2L CHMP5 LEKR1 WNT3 DNAJC19 TMEM63C ZBTB7B RBM4B DNAAF1 CATSPER3 CDAN1 MST1R CDC50B RAB5B MLLT3 AP3D1 GPHRB ASB13 DCPH1 GFPT1 GASK1B EML2 SEMA3F LIPH CBX4 ARV1 ABHD10 ZDHHC16 PRKAG1 ABHD3 GRM8 WDSUB1 EFCAB12 APH1B EIF2B5 POLR2A RPA3 C12orf60 VSIG10 MINPP1 DENND1B POLR3K DUSP28 INCA1 LRIG1 ZNF747 GET1 CTC1 ATP6V1D SLC39A6 NR2E3 ANP32A ZNF629 USP14 MFAP1 COQ6 SPAG1 ENPP5 COPG1 ILDR1 SEZ6L2 HSPA8 ENTPD5 ITIH6 ZBTB2 TUSC2 GON7

Column: 13058_2023_1705_MOESM7_ESM.xlsx-Table_S6-4-Unnamed_31
Genes (39): TMEM218 PIH1D2 CAPS2 SIAE DPAGT1 PTGER3 BCKDHB GRPR SLC35F6 ABCA3 NXNL2 DLAT PANX1 MED17 STC2 DYNLT3 GASK1A AJUBA TMEM186 FGD3 TTC39A CEP57 GJA1 GREB1 SYBU PITPNA REXO2 SPA17 BSPRY ARCN1 PTGR1 DPY19L1 EI24 ARTN RNF214 MRI1 EEF2KMT VEPH1 C11orf71

Column: 13058_2023_1705_MOESM7_ESM.xlsx-Table_S6-4-Unnamed_32
Genes (1256): UBR7 SLC30A6 SMARCC2 ZNF573 SLC25A14 OPA1 FAF2 GGPS1 ATG16L1 CDYL2 ESRP1 MSI2 PPP4R3A ARK2N CD2AP PWWP2A SLC30A7 PREPL ZNF780B LMTK2 SCOC RPGRIP1L GATC SBNO1 ZNF81 ZKSCAN1 ZNF682 ZNF322 MTCL2 LONRF2 TMEM33 NCOA2 SPATS2 CEP76 PPAT INTS3 SPEF2 ATXN2 NSD2 ZNF782 ZNF234 BRAP FBXL17 AP3M1 TADA2B PDXDC1 KIF3B ZNF680 ARID4B HNRNPK PNRC2 KRIT1 ZFAND6 MIPOL1 KLHL18 ZNF142 MAT2A MED23 RAB1A C5orf15 PSEN1 ETFBKMT VPS52 CPLANE1 ZNF571 ZNF721 AK9 PMM2 TRIM33 ERCC6 ZNF700 CDK17 SMCR8 TNRC6C NUDCD3 PBX1 PPHLN1 CAPN7 LARP4 CPEB3 THAP6 PATJ PARD6B MED13L C5orf22 KANSL3 ZDHHC6 ATP2C1 MOB1B SMIM14 MAPK9 RRH CEP350 ZMYM3 UMPS IDE SETD1B PRUNE1 DTX3L CANX ZNF552 HUWE1 NUP50 FAM234B MAP3K13 TM2D1 DLG3 TXNDC9 PPP4R3B PPP2R5E KHNYN MIER3 ZNF236 HNRNPL TMF1 PDCD10 GPATCH1 GPBP1L1 ATXN10 ZFP62 CCDC191 DDX46 TDP2 CHD4 KNTC1 ZNF678 SLC25A44 GLCE PRMT3 MARVELD2 CCDC30 STARD7 KLHDC2 ZNF174 LCLAT1 C7orf25 NAA35 ACTR8 TMEM41B KIF27 CNOT10 RBM39 UBE3C MRPS14 ZFX ST8SIA6 RMND5A RNF115 GTF3C3 ZNF136 TMEM9B SLC35B3 MRPL19 EIF4E ZNF780A ARFGEF3 OSGEPL1 ZNF587B ZNF627 ZNF546 SMARCA5 ZNF490 ANKRA2 ZC3H11A ZFP30 HECTD4 PIGB SLC35E2B DNAI4 USP7 ZNRF2 RPE FAN1 TFAP2A GRB2 TRNT1 PIGX PDS5A PPIP5K2 AKAP10 RAB19 SHTN1 NCOA6 CACNA1D TTC6 INIP EFR3A GPRASP3 ZNG1B RAD1 ZNF20 RNF111 SECISBP2 ZNF254 CGGBP1 TRIM4 APTX ZNF233 DRC9 GDAP2 HDAC8 AGK C2orf15 BRD8 SMG7 ENPP1 PRIM2 FAM151B RPRD2 PAIP2 FOXA1 RFC5 ZNF776 ERBIN TM9SF4 RO60 ZCCHC4 PKP4 SEC31A IKZF5 DNAH7 DCAF8 PANK3 DOP1B YIPF6 TTC3 DGKD ZKSCAN3 UBA5 ZNF585B FBXO22 AIMP1 TRMT10A SPATA31H1 SACM1L OCRL NBPF9 GPSM2 PGGT1B TASOR HAUS3 MAU2 CEP97 TMEM184C SUGP2 B3GALNT2 EPG5 ZNF606 ACVR2B ZNF2 LARS2 STRBP DHX15 CIAO1 MIA3 CLASP2 TOMM70 RPRD1A COG5 ABHD18 CHD3 QRICH1 ITCH ZNF701 UBAP2 ZMYM4 FIRRM SEL1L CEP20 ZNF491 CKAP5 PCBD2 ZBTB6 ZNF621 SRCAP CABYR ZNF260 PURB ALG10 NECAP1 ATPSCKMT ZNF382 SEC24C SASS6 ELAVL1 ARL8B TMEM263 TP53INP1 TCTN2 SCAMP1 KLHL12 AFF3 EFCAB7 TSNAX MLH1 TMPPE ZNF451 TRMT2B C11orf58 C3orf38 NEK11 RASEF PRR14L HNRNPC FBXO9 L2HGDH COPB2 TAF1B CUL4B ZNF398 UCHL5 LIG3 GTF2I NADK2 IFT81 CLCN3 AGBL4 UBQLN2 RNF6 XIAP OMA1 BCLAF3 TASOR2 POGK UTP14C KIF13B G2E3 TMED2 CSNK1A1 ZNF544 GLUD1 YY1AP1 ZNF197 BCOR BECN1 ZNF557 GMCL1 STAMBP USP3 LRPPRC ZNF852 SRGAP1 ZNF610 LARP1 ADAT1 USP4 SYNJ2 ZNF619 BROX ZNF587 OCLN NDFIP1 KPNA1 GMPS HMGXB4 TMEM161B TLK1 PHC3 ZXDA MRPL35 ZNF148 VPS13B RCOR1 LRATD2 CLOCK KDM5B MED7 C2orf69 ETAA1 COL24A1 TTC8 YTHDC2 GK INTS7 TAX1BP1 SETDB1 ESCO1 UBE2D3 PIGN RRM1 LARP4B MAP3K9 EDEM3 LSG1 PIGO RBM41 IFT70A BRCA1 CDC73 POGZ HLCS ARHGEF11 TRAPPC13 FMN1 MRFAP1L1 XRCC2 CPSF2 SEC23B HPS3 ZFAND3 AKAP5 RBM12B ATP8B1 CELSR1 BRD3OS MADD ZFP14 TMED8 KBTBD7 BORCS5 SENP2 SLC35F5 RBBP4 AHCTF1 PIGM ZNF654 PLEKHB2 FAR1 ORC3 ZNF674 SPOP NLK STXBP3 HSPA4 AGGF1 NPNT CFAP44 RALGAPA1 KDM4B NIPSNAP2 RPAP2 JKAMP KIAA0825 AP2B1 ATP6V0A1 DIP2B RALGAPB DNAJC24 DCAF12 SLC11A2 SLC35E1 CNOT11 ACBD3 MIOS CIPC PBRM1 RAD23B DNAH14 TBC1D9 CCDC66 TMEM185A SLC24A1 ZNF594 GSAP IPPK ZNF283 ZNF585A RMND5B ATG4A WDR73 CCNB3 NAA25 FAM120C CBFA2T2 BCL2 WDR76 ZNF681 IQCH ZMYND8 ZNF181 ANKRD52 GZF1 MGAT4A GLCCI1 CRCP PCDH1 FOCAD KIFBP TMED10 EDEM1 WDR48 ZNF766 DZANK1 ZNF37A FIP1L1 FAM227B IFT54 ZNF790 DYNC1LI1 SLC25A40 ZNF724 NEDD4L GFM2 RAB6C CUL3 ZFHX2 HLTF TRAK1 SEPSECS WDR35 PTBP3 PPP2CA REL IFT56 WAPL COMMD10 C11orf42 ARPP19 INTS12 UBE2H SLC26A1 HACD3 PRIM1 EPB41 ZNF443 AKAP9 ERBB3 ZNF675 AFG2A MRPL3 PIK3R4 GSK3B TRIP11 ENTPD7 LMAN1 TRAM1L1 GBF1 RTF1 TTC14 ZNF485 PHF20L1 RPRD1B NME6 PTER TARBP1 NDRG3 XPO1 DHX9 TRIM52 ESR1 ZNF75A PLEKHF2 GSKIP GNL3L ZNF264 DNA2 CCDC125 SLTM H4C16 PSD4 RELL1 DCTN4 ZNF599 LRBA ATF6 GRHL2 ELMOD2 SEC22C WDR20 UBN2 TP53BP1 EXOC8 ZNF107 CLMN FAM117B MED14 PDK3 KIAA0753 ZNF44 ZNF664 ZSCAN22 SVIP PABIR2 DNAJC16 NCOR1 RRN3 CSRNP2 CHD8 GIN1 MBTPS2 MTA3 SNX27 KLHL11 SSX2IP ZNF8 CEP63 CFAP43 ZNF410 KRABD5 NF1 ARL14EP ZNF420 APOOL BLTP3B BRWD1 EAF1 ZNF860 EFHC1 SENP1 RFX7 GPD2 SEC24A ZNF765 TMEM26 LAMTOR3 PRRC1 SLC39A9 AP1G1 AVL9 TOP2B GOLGA3 CCDC15 PCMTD1 CDK13 CEP19 ADAR GON4L WDR55 CSTF3 B3GALNT1 DPY19L3 SOCS6 STAM2 MINDY1 GOLGA5 ZNF493 NFX1 TADA1 BAZ1B UBE3B FUT8 UPRT PAIP1 CPEB2 FBXO21 ZNF30 SLF2 LNX2 ZNF564 ZNF844 FAM8A1 TBCK DENND11 NSUN3 NIPA1 VPS37A CENPL ERLEC1 CCNT2 ZNF737 SYNJ1 GUF1 SCYL3 EPM2AIP1 PALS1 MYEF2 ZNF543 ULK4 CHD6 VPS41 VPS33A SLC35A3 MCCC2 LONP2 ZNF281 PPP4R2 MIA2 ZBTB26 PHF12 PIAS2 GOSR2 PAFAH2 UTP15 ZNF749 PIK3CB RRAGB BBS4 RAB3D SLC19A2 SF3B1 FARP2 TNKS NUP155 COPB1 FBXW8 ZNF43 PPP1R2 KHDC4 BRWD3 RPS6KA6 RBM45 PEX13 KIAA0319L RINT1 AHI1 ZNF100 ZNF736 USP47 UBA3 GPHRA ZFP3 NDUFS1 HDHD2 CYB5D1 STRN3 UBR2 CD46 CBR4 USP45 IQCK VMA21 POLA1 METTL6 RFFL MAPKAPK5 STH ABCD3 SLC22A5 RSRC1 NBR1 ANKS1B TP53TG5 DHTKD1 TRUB1 ZNF800 OSBP CERS6 APPL1 GMFB C6orf120 ZNF620 MYO5C TOPBP1 POLR1B FSD1L ECD AHCYL2 FBXO36 KPNA6 SLX4IP DCLRE1A GOLPH3L CACUL1 TMED4 CNOT4 TULP4 CEP85 RBM4 PSMD6 MAPDA RARS1 RBBP6 VPS45 XPNPEP3 ZNF445 PAXIP1 CSTF2 SRSF1 TSN PEX1 DYNC2LI1 TIGD6 UMAD1 UBE2K ZNF566 SLC25A17 UBE3A TAPT1 ZFP69B ZNF525 DNAJC14 ZBTB37 PUM2 SHROOM3 DBR1 ZCCHC7 CNST CSNK1G1 MPHOSPH9 TBC1D32 ZNF845 ARMC9 CCDC142 TTC39C HBS1L ZNF823 CCAR1 HARBI1 THSD4 SLC35D4 SPIRE1 SNAP29 SEC22A SANBR ZNF554 ZCCHC10 SLC33A1 FBXL2 SLC30A5 MBD4 ATP7A KICS2 RFC1 LENEP RAD51D FRK HELLS LRRC58 ZNF638 MTIF2 ASB7 AQR FKTN NEMP1 BTRC THOC2 DROSHA ZUP1 MRS2 ALMS1 PHOSPHO2 UBE2G1 MSH2 USP37 RPS6KC1 SCRN3 ZNF791 ZNF718 KIF2A ZNF792 DHX29 TBC1D19 PIK3C2A HTT TMCC1 RNF141 HHAT CCNT1 MPPE1 UBQLN1 LCOR PUS7L POLE SH3RF1 BRPF3 IMMT GCC2 STT3B TNRC6A TSEN2 RAF1 PARG ZBED8 DARS2 GPR160 KIF21A SNAPC3 RUBCN TRAPPC8 KAT6B ZNF568 FAM199X EPS15L1 BRCC3 GDE1 ARMH3 COG2 POLR1A FAM20B SEC23IP ZMYM2 ADNP ARHGAP32 LYRM2 POLR3E LETM1 LIMD1 DCAF17 ULK2 SRP72 RHBDD1 CEP70 TOR1AIP1 SUZ12 NUP133 GLT8D1 ZSCAN29 EPB41L5 N4BP2 HUS1 ATR SRP9 NUDT12 NAPG RAB5A ZNF24 HAUS6 NUP58 ZKSCAN5 GIGYF2 SELENOI LARP1B FBXW11 RSBN1L ZNF770 TWF1 LCA5L MAP4K3 ZNF713 MRPL42 TIMM10B USP8 ZNF318 SRP54 MSH6 LGALS8 SYTL4 ZNF223 KLHL27 C17orf75 TMEM144 DEPDC5 AFTPH NAPEPLD EIF2AK3 FNIP1 DCUN1D1 SOCS4 OCIAD1 SSR1 ORC4 UBE2E1 SELENOT APAF1 KLHL23 SDCCAG8 MRPL30 COPS4 SKP1 FLVCR1 GOLGB1 MSH3 CERS2 ARFIP1 TFCP2 SPG11 MTREX NEDD1 LMLN HCFC1 MACROH2A1 SLMAP ARFGEF1 SPICE1 COPA KSR2 ANGEL2 GORAB IRAK4 AGBL2 MYCBP TMED7 BTBD9 PROSER3 NSF LCORL GATAD2B ZFP69 PLEKHA3 RETREG3 RUNDC1 UHMK1 POLR2B SDHC SLC30A9 ZNF35 ATP6V1A UNC50 METTL14 PEX12 TMEM209 MTMR1 BLZF1 RNF4 LMBRD2 CASZ1 PTGR3 SPOPL KATNIP BBOF1 STK36 SLC38A9 TSPYL1 ZNF91 TBCE SAR1B COA5 SLC4A1AP KMT5B EFCAB11 IQCC RAB3GAP2 ZNF708 KLHDC10 FBXO38 ARID1A RNF34 ARSG CLCC1 SUCO USP30 CDC27 NUFIP2 DMXL2 TMEM268 ZNF565 SAMD15 PCM1 PXYLP1 SNX25 SMG1 NEK4 FAM114A1 TRAPPC11 KCTD6 OTUB2 FASTKD1 ORC2 PPM1A USP38 NCR3LG1 RAD18 ZNF433 STAG2 PDE12 RBAK SLC25A15 MBOAT2 ACP1 ABCB10 EXD2 SP3 UBXN4 ZNF138 SNX24 XYLB KBTBD4 TYW1 CNNM4 NDE1 TCTN1 ZNF480 RREB1 ASAH2B PHKA1 TOGARAM1 PRIMPOL ZNF607 ZMPSTE24 ZCCHC8 ARL1 PIP5K1A TRPS1 DNAJB14 HOOK1 ECT2 QTRT2 ALG6 AHCYL1 ZNF461 LHX4 USP16 ZNF829 ANAPC7 HOMEZ GOSR1 DCK ELP1 ZNF555 VPS8 KIF3A ZNF586 EIF5 WDR5B VBP1 GRPEL2 ZNF347 USP46 VEZF1 GEN1 PDHX SMC4 ZNF397 PAPOLA CYP2R1 SEC16A C1orf74 DCAF6 DENR ZNF805 ZNF85 ANKIB1 SLC38A1 CAPRIN1 REST UBE2R2 TVP23B TMEM41A SFMBT1 HNRNPA2B1 TPR CHTOP ODR4 RBM47 ATOSA ZBTB11 CDKL3 LYSMD1 NOL4L MIGA1 RPAP3 NGLY1 TOX4 TOR1AIP2 UVSSA GOLM2 PIGG TMEM116 FAM161B RNF14 MAP2K4 ZFYVE16 ZNF799 RCOR3 DNAJC21 ZNF441 BAZ2A ZNF605 RLIM PTGR2 POU2F1 RC3H1 SHLD2 UGGT1 CNOT9 ZSCAN16 NDUFA5 ZNF417 MSL2 ZNF28 CDS1 MACO1 TTF2 RBM12 ASH1L SLC49A4 HSPA9 ZNF772 ZNF440 CCNE2 ZNF630 TTC17 ZNF609 PUS10 CHM SIN3A RAD17 PHF8 ARMCX5 ZNF33A MMAA RELCH FAM149B1 KIF24 HAT1 TBK1 LZTFL1 ARID2 RBBP5 ZNF626 ZNF253 AAGAB LIN7C EFL1 ZNF396 SNX4 ERBB4 ANKEF1 THUMPD3 GPBP1 HEATR5B KIF16B NUP43 BRI3BP CHUK ENTPD4 DCAF1 PI4KA TDRD7 BCLAF1 GOLGA4 IMPACT ZNF625 SRBD1 POC5 NSL1 RALGPS1 APBB2 ZNF429 ZNF875 PDPK1 EIF4G3 LSM12 SLC35D1 FUBP1 STRN ZBTB35 TMEM87B RNF103 RLIG1 GK5 ALG10B PKNOX1 KIAA1191 HIF1AN PLPP6 NCAPG2 LIN54 DIABLO PDIK1L RALGPS2 KDM3B AFDN POLE2 RYBP ALG11 KAT14 CCDC40 SUDS3 NUP210 ANKRD26 ZNF484 TRIP12 H2AZ2 DDX59 FAM120B OTUD7B RNF2 CGN TAF9 NFYA ZSCAN20 LRRFIP1 ZNF740 ZNF141 KIF5B
